Source: Rummagene, which extracts columns of genes from supplementary tables. Genes are given as human symbols even where the study used another organism, and not in the table's order.

Genes (1613): CASP7, HDAC4, KCNA2, ADH5, AKR1C4, ALOXE3, NEK6, PSMB4, MITF, SLC1A5, CA9, CACNA1A, TRPC6, AKR1B10, AKR1C3, KCNK2, FUT4, RUVBL1, MSR1, CHRNA5, GLA, FEN1, PIK3CD, PTPRCAP, SLC47A1, PNMT, JAK3, PTPRS, HSPD1, BCL2, NDUFB2, USP7, ABCG2, OPRL1, SCNN1A, GRK6, ITGA4, CDK5, NDUFA8, PSMC2, GSTO1, PPP1CC, LIPG, ALOX5AP, KDM7A, HPRT1, MMP13, CTSG, THRA, APP, GPR34, BRS3, TRPV3, FAAH2, LPAR1, BCL2L1, PDE7A, XIAP, GBA2, TDP1, TRPM2, DRD4, COMT, TAOK1, PRKCH, SPPL2A, BACE2, ST3GAL3, XPA, CACNA1S, HTR2A, MT-ND4L, SSTR2, ALDH2, CDC25A, GRK3, SLC37A4, EPHB2, KDM2B, SMAD3, SELL, THRB, NDUFAB1, ALOX12, GPR88, SLC12A2, LPL, PDE4D, PDE3A, ANXA5, HTR6, LYPLA2, TP53BP1, HAAO, BRD4, CHRNB2, F12, NDUFS7, CASP10, SLC5A2, FABP3, MMP15, RXRA, KIF20B, PDPK1, ACE2, SLC16A7, PIK3CB, CAMK2D, POLI, PLAA, MTNR1A, ERN1, FGR, CCR1, STK17B, MPI, NOTUM, MPO, NCOR1, TBXAS1, ALDH1A1, PSMC6, PRNP, KCNB1, MB, F3, KLK2, TRPV1, TBXA2R, KCNJ1, AMY1A, BCAT1, GRK2, ADCY10, PER2, CDK3, ERG, SEM1, CAMK2A, FPR2, SLC18A1, MMP14, NDUFA9, FSHR, KCNK3, KLK3, GSTM1, RAF1, IL1B, PTPN12, CHAT, LCN2, BMX, BDKRB2, TLR1, CAT, ALOX5, BCAT2, WEE1, MCHR1, KCNA6, HDAC1, FOLH1, SYK, NPC1, C9, ABAT, TACR2, CTSV, CD69, IMPDH2, CA14, PAOX, CAPNS1, CNR2, MAN1B1, LYN, GRM4, PLCG2, SCN10A, GSTA1, GRM1, CTRB1, RPS6KA5, F2RL1, AMPD1, KDM4D, LDHA, HDAC8, HK1, MARS1, PTGS1, SCD, FGF1, CAPN2, FNTB, TYRO3, FADS1, PGA5, DPP4, CES1, BRD3, MKNK2, GABRA1, GSTM2, ALPI, NDUFA1, GUSB, RCOR1, CYP2C19, CD274, MAP2K1, TAAR5, PLA2G10, PSMB1, MMP17, BAZ2A, CFD, RAPGEF4, VEGFA, HK2, GC, TTK, IGFBP6, PTPN14, NAMPT, CACNA1C, VDR, NOS2, SLC6A4, SENP1, UGT1A1, METAP2, PAX8, DUSP1, TMPRSS4, GRIN2A, KCNH3, PSMD1, SLCO2A1, AKR1A1, ADCYAP1R1, ABCC9, UBE2D3, POLR1A, CPT1B, CYP11B2, ADRA1D, NR1H4, TMPRSS11D, PAK4, LHCGR, YARS1, EPHA1, METAP1, CDK4, PRKCE, ABCC1, DYRK2, PARP16, SLC27A1, TLR4, SLC16A3, PIR, KLF5, SLC5A4, TSHR, LIPA, EHMT2, P2RY12, TAS2R31, PLA2G4B, HRH1, SPR, MAPK8, NUAK1, TK2, DMPK, HRH3, PRTN3, NCEH1, CHRNA4, TLR7, ST6GAL1, AVPR1A, SLC2A1, SLC22A6, HTT, PSMD2, ITK, BRD1, P4HTM, EPHA4, ATIC, ERBB3, ADSS2, PARP2, PPARG, RPS6KB1, KIF20A, LGALS7, NCOR2, UNG, NDUFA2, EP300, AKT2, RGS4, CHEK2, SCN5A, CHRM2, B4GALT1, NEK2, CASP4, GNB1, MAP3K19, XPNPEP2, AMPD3, NDUFC1, RASGRP1, LOXL4, PLK1, PASK, JAK1, TPSAB1, RAC1, PTPRA, NMUR1, GRIA4, PTPN22, HPGDS, HMOX1, KCNA1, AVPR2, C5AR1, GLO1, SLC6A13, AHCY, PRKX, DAPK2, ACE, FLT3, CSNK2A2, DDAH1, SLC10A1, PRKAG1, FOS, HSP90B1, MALT1, XDH, JAK2, TRPC1, TRHR, HGFAC, GNAI3, UBA2, PLK4, PTPN9, IMPDH1, ERAP2, CYP1A2, HKDC1, NR4A1, MC3R, MBL2, SSTR4, CISD1, SLC5A11, APOBEC3G, RGS17, SLC22A5, DRD2, IDH1, EPHB6, KIF11, KDM6A, ABHD6, TXK, CTRC, AXL, PTGER3, PDE1A, MMP10, APLNR, RCE1, COXFA4, LGALS1, RARB, SGMS1, SOAT1, CHIA, CHRM4, SGK1, ALOX15B, HASPIN, HSD17B2, TAOK3, DHODH, KIT, CCR8, PDE3B, CHRM5, TUBB1, SLCO2B1, PTGR1, PTP4A3, ROCK2, CYP19A1, P4HA1, NPY2R, CTSC, KLK6, MT-ND5, NDUFC2, PFKFB3, DUT, PRMT1, PRMT8, NMUR2, NDUFAF1, SLC5A1, KCNN3, GLI1, TGM2, EPAS1, ERAP1, LGALS9, CCNA2, HDAC11, SHBG, PRKCI, NR0B1, PPARA, GSK3A, SMPD2, MIF, PGGT1B, PPID, TOP1, ARG1, IGF1R, AGTR1, GRIK5, GGH, GLB1, DAPK1, CYP3A7, FABP7, NMBR, KDM4E, GLRA2, ADRA1B, EIF4H, NPFFR1, KDM1A, ENPEP, PRKG1, GPER1, IARS1, BACE1, PLCG1, FCGR1A, GPR55, NDUFS3, BRSK2, HDAC5, S1PR5, ANTXR2, CDC25C, HTR4, LOXL3, AKR1B1, ACMSD, TYMS, TNNI3, CREB1, RRM1, CSF1R, PCNA, PPME1, GABRB2, ADORA1, ATP5F1B, CDK1, HSPA1A, FLT1, FOXO1, MBTPS1, DLG4, EPHA8, CTSL, ATP6V1B1, NMT1, CDC42BPA, NEU3, MMEL1, PDK4, P4HB, ERCC5, STAMBP, PTPN13, SCN4A, CDK9, ADRA2C, NFE2L2, MGLL, NPPA, KDM6B, CHRNA9, ADAM17, GRM5, PSMA1, PTGER2, HAO1, STAT1, CXCR1, BCL2L2, CPT2, NQO1, CYP2C8, SLC28A3, TRPM8, TSSK2, GAPDH, PTGES, ERCC4, CHRM1, IDE, NR1D1, ALOX15, PLA2G7, LYZ, RNASE1, CYP4F2, PTK2B, TACR1, UGCG, TRAP1, MDH2, APAF1, TGFBR2, SLC1A2, IGFBP2, HSD11B2, SOAT2, CCND1, PGAM1, CTSH, PTGER4, SORT1, SIRT2, IDO1, FUT7, MMP2, HSD11B1, ECE1, MMP1, CSK, SLC47A2, MYLK, HDAC3, EEF2K, HCN4, PTK6, CDC45, HDAC7, GSR, LDLR, PDE5A, ADAM9, SLC9A2, PAFAH1B2, CYSLTR1, HIF1A, EPHB1, CXCR2, LGALS4, HTR5A, GABRR1, PRKCZ, HSPE1, SLC18A2, ADRM1, CDC7, TNK2, HCN2, PRF1, PAM, GABRD, DYRK3, P2RX4, SREBF2, CERT1, NDUFA7, PIK3C2B, OPRD1, PBRM1, PSMD12, KCNN2, GLUL, SCN8A, SELP, MLNR, PTPRE, GCLC, MMP16, ITGB2, CALM1, CSNK1A1, CYSLTR2, NFKBIA, REN, ADCY1, NR0B2, KDM4C, MAPK7, PADI1, MMP3, MMP11, CTSB, SRC, MPC2, AOC2, PLA2G2A, NDUFB6, PDF, CSNK1G3, NDUFB9, GABRA5, CYCS, KCNA5, HCK, EIF4E, EBPL, PPIB, RAB7A, INMT, ADAM33, CYP27A1, FGFR1, CD22, MC5R, PDE8B, DNMT3A, PMM2, NDUFB1, PREP, PLA2G5, KAT8, S1PR4, OPRM1, TH, ACER2, TGM1, CAMKK2, EGLN3, MME, EPOR, NR1H3, CXCL8, MYOC, CTRB2, CYP2B6, PARP15, DBF4, OXTR, NDUFB4, PIM3, GABRB3, GABBR1, AURKA, CDK5R1, TRPV4, LTB4R, GBA1, MAPK3, CLK1, PSMB7, NDUFB10, GABRB1, KCNA7, HRAS, PSMD4, BRD9, SLC1A3, NDUFA3, KLK5, TYMP, RORA, NAT1, DHCR7, KAT2B, MAP2, HSD17B10, GPR18, MRGPRX1, CYP2C9, USP47, NT5E, REV1, TCF4, PSMC1, P2RX3, IGFBP5, CCL2, FFAR1, PDK2, NR5A2, ABCB1, POLA1, HDAC6, SAT1, YWHAG, MAG, MAP3K14, CYP2C18, ABL1, CHRNB1, DUSP22, NDUFB5, SENP8, SLC22A8, UCHL1, CHRNA3, PIK3C2G, ODC1, HSP90AB1, CCKBR, TUBB, NDUFA12, KDM3A, PRCP, CA5B, CACNA1G, TLR2, PFKFB4, DTYMK, UBE2B, MDM2, AURKB, PRSS3, CA6, NOS3, AMY2A, CYP3A43, NDUFS1, TAS1R3, NDUFA13, GABRA6, MEP1B, PDE4C, CRACR2A, MAP3K8, NR1H2, SLC22A11, GABRA4, RCOR3, CREBBP, CA3, ADRB2, ACP1, GHSR, CCKAR, MAP3K7, STIM2, ADRA1A, ADAMTS4, PON1, BDKRB1, PLG, SHH, SLC15A1, ATF1, CTBP2, GPR17, S100B, PSMA7, SLC22A3, CSNK2B, SDHB, GFPT1, PSMB11, ENPP3, POLB, RXRB, HRH2, LOX, GAD2, PIK3CA, CTSD, SLC5A7, LGMN, KYAT1, PLA2G2C, CYP4A11, TUBA4A, KYAT3, CA2, ATP5F1C, CAPN1, GNG2, PADI2, MMP12, KDM4B, EGLN1, CYP2D6, HSP90AA1, ADK, SRPK2, BCL2A1, GSK3B, SIRT1, TAS1R2, CPA3, PTGDR2, CASP5, NPBWR1, GLRA3, CYP26A1, PTPRG, CD81, KYNU, PSMD11, PIM2, HSD17B1, CPT1A, CHIT1, CCND3, ATP1B1, APEX1, BRAF, CBX7, NCOA3, TERT, NR3C2, AGPAT2, EPX, UQCRC1, SLC22A7, CHRNA2, TNFRSF1A, MTOR, DPP7, FAP, CHRNG, PTPN2, PSMD6, PSMB8, EGFR, ITGB7, DHFR, SLC22A2, MAPK10, LSS, S1PR1, CTDSP1, GABBR2, EPHB4, LGALS3, ATAD2, MTAP, ADH1C, CASR, SLC29A1, SIRT3, RBP4, EBP, PDGFRB, NPC1L1, SLC6A7, MTNR1B, CCR4, MC4R, ADRA2B, PDCD4, SSTR3, ADRB1, TNKS2, RXRG, DAO, F2R, QRFPR, PKN1, HCN1, MBD2, PSMC4, MAN2A1, HCRTR1, IL2, CACNA1B, SMPD1, PGM1, FYN, ALDH3A1, PDGFRA, NDUFS8, QPCT, SRD5A2, RYR2, ELAVL1, PRKAB2, RAD51, PSMD8, SRD5A1, CYP2A6, KCNK9, CNOT7, MAPT, LPAR5, PSMD13, SUMO1, KCNN4, RASGRP3, CYP2J2, OXER1, P2RY10, NDUFS2, ADORA2A, PLA2G1B, FABP1, PRKAB1, PDE11A, GRM2, IGFBP3, LYPLA1, CYP11B1, NCOA1, MAP2K6, SCN2A, RARG, ADH7, PRKD1, PBK, ADRA2A, PTPRC, LIMK1, ADRB3, HCAR3, CPB1, GNAI1, TACR3, PLA2G4A, YES1, SPHK2, TP53, ABCC2, PARP10, EDNRB, PRKCB, TNF, CLK2, MMP8, SLC12A5, MAPK9, LRRK2, MAGI3, POLK, ADH1B, CASP8, PHLPP2, HTR1D, GABRQ, SFN, GNAO1, LARS1, CRYAB, CPA1, UQCRH, NDUFA5, PSMB3, DAPK3, PIN1, HPSE, NDUFAF4, ATP12A, PPIA, NOTCH1, PTPRF, PIK3C2A, SPTLC2, SCN9A, PSMD7, FAAH, IGF2R, MT-ND2, HTR1A, UBLCP1, AREG, NLRP3, PSMB5, NDUFB3, PYGM, PLAU, NSD2, NPY5R, PNP, CHUK, PSMA8, TGM6, PRKDC, CXCR5, PRKCA, PAK1, CASP6, DNTT, AKR1C1, CTSF, ELANE, PSMB6, AGTR2, TRPM5, MAPK1, CYP1A1, GRIA1, CYP24A1, ALPG, PDE4B, PRKCQ, PHGDH, ESRRA, UGT2B7, TNNT2, SLCO4C1, SLC25A20, FFAR4, CRHR1, BRPF1, F7, NFKB1, LPAR3, CHRM3, MPEG1, FCER2, DYRK1B, FDPS, CBR1, UPP1, IL6, PPM1A, SLC6A1, FABP2, SPHK1, NRAS, AADAT, GAA, ADORA2B, HMGCR, HSPA8, TGFBR1, EIF4A3, FNTA, PTGFR, APOBEC3A, NDUFV2, PTPRB, SSTR1, PABPC1, MMP9, ADAM12, CYP26B1, ACR, ALK, GRIN2B, SLC10A2, CSNK1E, LRP6, ASAH1, PSMA3, EPHX2, PRKG2, RPS6KA2, PRSS1, AHR, SAE1, CMA1, TYR, LAP3, HTR1E, PDE2A, HSPA5, CXCL12, HTR1B, CHRND, PSMA4, CTSS, SERPINH1, CA7, AMPD2, SMO, PPIG, FGB, EZR, OPRK1, PSMA5, CYP51A1, NEU4, ADAMTS5, IL6ST, MAP3K11, MAP4K4, ECE2, ADH1A, CA4, BHMT, NR4A2, ALDH1A2, MPG, PGR, WNT3A, SENP7, GFER, SI, DUSP3, PTPN11, SORD, STK38L, MC1R, UBE2N, GPR174, XBP1, PLAT, SQLE, IRAK4, G6PD, KCND3, P2RX1, RNASEH1, KDM5B, AOC3, NDUFB11, NDUFB8, HIF1AN, NTRK1, CSNK1D, KMO, POLH, FGFR3, PTGES2, PSMC5, GLS, GLTP, EDNRA, EIF4A1, BAD, CCL5, SLC6A2, STAT3, MAOB, HMGB1, SLC16A1, RNPEP, CA5A, SIGMAR1, UBE2I, HTR1F, PSMC3, KLK1, PCSK7, KDM4A, SLC27A4, AGER, TAS1R1, KAT2A, COPS5, CD38, ADA, LPAR6, L3MBTL3, XPO1, PDK1, ENPP2, RPS27, PSMA6, KCNH2, PLAUR, CDC14A, PRMT6, CNR1, EPHA2, NOX4, KCNMA1, CHRNA10, MLYCD, NEK1, RRM2, TAB1, PLA2G2E, GCK, PDE4A, KLK4, TTR, STAT6, PTPN1, ERCC1, CXCR3, LIMK2, CES2, GCGR, VHL, ABCC8, NPFFR2, GSTK1, POLM, CARM1, DPP8, LTA4H, ATP1A1, NDUFA11, PYGL, BMP1, MAX, NOS1, PTK2, ITGAL, NDUFS5, EPHA5, GPHN, DRD1, SMARCA2, NNMT, SLC9A1, C3AR1, TNKS, PARP14, PSMD14, ACP3, GNPAT, PADI4, NAALAD2, MMP7, EPHA7, LTB4R2, PSMA2, OGFRL1, NR1I3, IGFBP4, ST3GAL1, ACHE, ELOB, KDR, GRM6, SLC13A5, LNPEP, INPPL1, LDHB, LIG1, RPS6KB2, TMEM97, PRKCD, CLK4, NISCH, CASP9, TMPRSS15, NOX1, PTAFR, AR, PLA2G2D, PLA2G6, SMARCA4, TTL, GABRG2, GGPS1, DNMT1, PDE9A, ESR1, ANPEP, CA12, CBS, C1R, RELA, CETP, SRPK1, QDPR, KCNJ11, PSMD3, SLC7A5, NR3C1, TNNC1, HSD17B3, PGF, GLRB, MAP3K9, ADCY5, GPBAR1, ALDH5A1, NOD1, GRIK2, EIF2AK1, AKR1C2, CDK2, KDM5A, TPI1, RPS6KA3, P2RX7, FDFT1, JUN, KCNQ3, TK1, GPR139, RPA1, GPR84, PPP1CA, BLK, TOP2B, CHRNA7, MCL1, SENP2, CCR9, DPP9, ICMT, PDE1B, ADIPOR2, PTPRO, PTPN6, CASP1, CYP1B1, TPMT, ATP1B2, KCNA4, HRH4, DUSP10, RET, EPHA6, BRD2, HDAC2, UHRF1, PPM1B, MT-ND6, MDM4, TRPA1, NOD2, COXFA4L2, CTSK, PHF8, BRPF3, GRIN3A, SGMS2, TDO2, HNF4A, ELOC, MET, PSMB10, GPR183, EPHX1, SLC22A12, CPB2, CHEK1, GPR35, CSNK1G2, GYS1, KCNN1, CHRNA1, SLC18A3, HDAC10, DNM1, IKBKB, TEK, PRKAA1, NDUFA10, MELK, PPOX, NDUFA6, SLC22A1, PSMB2, CAMK1G, MGMT, SNCA, NDUFAF3, CHRNB4, SIRT5, WRN, GPR142, MERTK, ALB, MPL, PPARD, NR1I2, UQCRB, POLL, LIPC, GRM3, LGALS8, MAPKAPK2, KLK14, DBH, TRPC7, CLK3, F13A1, PTGIR, SCN3A, AKT3, TXNRD1, SLC6A5, LPAR2, FUCA1, NDUFS4, ALDH1B1, KDM2A, NUDT1, GRIK3, KCNA3, F11, PLEC, DRD5, CA13, PARP1, INSR, ESRRG, ALPL, DAGLA, ZAP70, AKT1, EPHB3, MAN2B1, BTN3A1, GRIK1, NDUFV3, GABRA2, CTH, PARP3, SENP6, CACNA1D, SLC6A9, TSPO, ITGB1, KEAP1, PSEN2, LY96, PGD, FGF2, STS, ESR2, VCP, GNRHR, ADAM10, CDK6, KLKB1, GDA, ESRRB, F9, NDUFV1, MDH1, F2, SPTLC1, GLI2, SERPINA6, CACNA2D1, FGFR2, PIM1, NDUFS6, ROCK1, SLC6A11, BAZ2B, S1PR2, BCHE, MT-ND3, ATP1A3, ATP5F1A, ATG4B, CTSA, HLCS, MT-ND1, TGM3, HCN3, BBOX1, BHMT2, MST1R, MCHR2, PIK3CG, SLC22A10, LIPE, S1PR3, EIF2AK3, FKBP1A, P2RY14, PTPN5, CCR2, FTO, CYP3A4, FABP4, ALDH1A3, SERPINE1, CFTR, RAD52, TUBB3, MT-ND4, ELAVL3, DRD3, TDP2, WDR5, CYP27B1, TRPC3, NQO2, DCLK2, ERBB2, NAAA, XPNPEP1, PPP5C, ICAM1, HSD17B14, NLRP1, MMP25, CCR6, ADIPOR1, PDE1C, MAP3K5, NDUFAF2, PIN4, MKNK1, GRPR, MAPK14, F10, HTR2C, MAP2K2, DYRK1A, CDC42, GABRA3, FPR1, GRIN1, FLT4, SETD7, TOP2A, USP4, CYP17A1, KMT5A, MCOLN3, KAT5, DPYD, HCAR2, LPAR4, CACNB1, PTGDR, NR5A1, PRKD2, USP5, CDC25B, PTGER1, TAAR1, UTS2R, SLC28A2, ADORA3, SELE, PI4KB, RARA, CEL, CAMK2B, CCR5, PDK3, ATP1A4, HDAC9, G6PC1, RORC, COQ8B, PIK3R1, STK11, EPHA3, SLC6A3, TAS2R14, HCRTR2, SSTR5, CDK8, KDM5C, PTGS2, PHOSPHO1, NDUFB7, SLC7A11, GALR1, PADI3, FABP5, HTR7, HEXA, LCK, IKBKG, DCTPP1, CA1, KLK7, SKP1, NPEPPS, RHOA, IGFBP1, PKN2, SLC1A1, MMP26, ERBB4, TLR8, GRM7, TLR9, HTR3A, HPGD, TMIGD3, DGAT1, BTK, RBBP9, CASP3, GRK5, CELA1, DDO, KISS1R, PDE10A, KDM1B, CSNK2A1, MAOA, LOXL2, TYK2, PRKCG, KLK8, MGAM, HTR2B, ANO1, RXFP1, DNPEP, RIPK1, PTPN7
Column: 12906_2023_4315_MOESM4_ESM.xlsx-Sheet1-Unnamed_1
Caption: more herbs (Fig. 3A). For example, dibutyl phthalate (MID010507), cedrol (MID010700), and acetic acid (MID01**4**)  Additional file 4

Paper: PMC10759359 (part 2 of 2)
